Paper: PMC11025288
Gene lists read by software from the paper's tables and supplementary files (Rummagene). Names were converted to human gene symbols, whatever the organism studied; row order is not kept.

Column: 13046_2024_3038_MOESM7_ESM.csv--symbol
Genes (2205): SULT4A1, BRSK2, EVX2, HBG1, IKBIP, CABP1, CRTAM, MT1X, MDK, DOK6, ACTG2, FPR2, FNDC3B, FCGR2B, QNG1, CDCA5, SPATA18, SLC6A7, MYT1, ATP10A, GABRG2, PLIN1, NKAIN3, ISM1, MT-ND4, DLGAP1, FZD1, PNCK, FFAR3, CELF3, OSTC, FNDC1, SFTPC, S100A9, STOX1, KIF18A, LY6H, CDHR1, ST6GALNAC1, STK17A, IP6K3, ITGA2, PLK1, COL8A2, LHPP, CD93, COL2A1, H3C12, AOX1, CAMK2G, HOXD9, TENT5A, BUB1, EFEMP1, LAMC1, MBNL3, NPM2, MMP9, FANCI, HAPLN2, SLC4A7, SMCO3, PODNL1, IQSEC3, TIFA, STXBP1, SLC24A2, SUSD5, NEXN, GLIS1, DMBX1, IL1A, JAKMIP3, CLEC18C, CXCL3, ADAM22, CD44, TM4SF1, KIRREL1, FSTL4, TMSB15A, CPNE9, STRA6, LCN8, DAAM2, HMOX1, SPIB, FHDC1, THBS1, ACBD7, DGKK, DSCAML1, GAREM2, FCAR, ZFP92, EVC2, CGAS, TP73, DRD5, MGP, ZAR1, LMNB1, CLIC4, CCR4, FAM222A, ULBP2, TAGLN3, GNAO1, SYT15, TCEA3, SKA1, GRM1, CD8B, LRATD2, ATP23, KYNU, FCRL3, PROM1, CALY, KLF15, SHISA7, APOL4, FCRL5, MYRIP, CD101, CAV1, TNNI1, RCAN1, SH2D2A, CER1, MXRA5, CD8B2, ATRNL1, SYCE1, VWA5B2, KRT75, COL15A1, SPP1, DOC2A, PDK4, DERL3, DMRT2, ARHGDIG, PBK, CENPM, EGFR, PRC1, APOBEC3B, MFAP2, ZNF560, SELP, CD163, H3C6, ITGA5, KCNK5, EGFLAM, RNASE10, NT5C1A, GINS1, PIMREG, TFAP2B, SLC4A4, PPM1L, GALNT3, TNFRSF1A, PNMT, HOXA1, PSD2, SLC16A3, PRSS33, HOXD12, CLVS1, MMD2, PNMA8B, MAB21L2, CLEC2L, SYT13, F3, HS3ST2, FEV, LIMS2, PLIN2, HOXC8, MCEMP1, KIAA0040, GATA6, SOD2, MMP14, JAKMIP1, MT-CO3, NES, SLN, ERI1, FLNC, POLQ, SMOC1, ASPN, CRHR1, KCNA1, S100A11, HOXB4, FAM181A, CES4A, SMIM45, FKBP10, SLC2A10, MYL12A, EIF4E1B, TENT5C, LDHD, NPNT, GFOD1, ADAM11, IL6, AHR, HIF3A, MADCAM1, CDC25C, SPINK8, PLEKHG4B, SRRM4, CHRNA4, ITGA3, OGDHL, MT-CO2, RASL10A, SPX, EFHD1, CHODL, NKX6-1, WNT7B, CD58, MMRN1, HSPA6, GABBR2, NCAM1, CACNG3, PAX3, RSPO2, CENPI, SFRP2, SLC24A4, OTOG, SYN1, OR51E1, SLC38A4, KCNQ5, ELF3, CPLX1, P4HA3, PHYHIP, SKOR2, KIF5A, PLA2R1, FGFBP2, GRB14, TUBA4A, CYP46A1, LAMA4, TMEM26, GAPT, AQP9, VEGFA, DDN, LRRC32, KCNE5, RCC1, RIIAD1, SPOCD1, FAM3D, ZDHHC11B, TLL1, WNT2, SDC1, WNK2, FGF13, ST8SIA3, SEL1L3, ACTN1, ALDOC, GLRA3, SPATA31G1, LTF, FAT3, ENTPD3, GDPD4, HRH3, CACNA2D2, CBFA2T3, NKX2-5, SMPD3, CENPH, DRAXIN, ADHFE1, CROT, SOCS1, AIFM3, ADM, RHBG, CSTA, NUF2, CCN4, SLC12A5, CDCA4, NECAB2, PRAME, BUB1B, ENHO, CD300E, MTHFD2, SLC60A1, PAK3, PLA2G6, FRMPD2, KNDC1, TEF, ATP2B2, CELSR1, LOX, FCGR3A, GRIN2B, FABP5, ZNF436, INSM2, CALD1, HCAR3, HTR2A, FOXM1, HPR, MT-CO1, PTN, CA12, CTHRC1, SHISA9, HMGA2, PCBP3, VSNL1, VWDE, CCL3L1, ECT2, CCL20, CDCP1, PVALB, GUCY2F, PRR33, NNMT, RXFP1, ISLR, CNR1, STAC, CFH, KCNK4, EPHA3, ATP8A1, H3C10, NKAIN4, GBP2, PPP1R3B, TLCD3B, PTPN5, TCF23, SHOX2, SLC32A1, SMC4, SLC6A17, LRR1, C8orf44-SGK3, NCOR2, HOXA9, DGKG, STK32B, CLEC4F, CHGA, ELSPBP1, VWA7, PRSS56, CHI3L1, PHACTR1, CDC42EP5, SEMA3E, OR2L13, CP, FBN3, CNTNAP3B, HOXC11, MGAT4C, GABRA5, LHCGR, EVA1B, TIGAR, COL5A1, KCNN1, F5, CRABP2, ORC1, CASQ1, S100A4, ZNF683, FGF10, ZBTB42, CD38, SLC17A8, GLUD1, MT-ND2, KCNN2, NKX1-2, ACSL6, BRIP1, RNF39, GFI1B, ADAMTS1, ADCY5, IGFBP2, CENPA, MT-ND4L, CAPN6, AKR1C3, MARVELD1, CDKN2C, NRSN1, NRG3, MKX, KIF20A, ICOS, C1QTNF4, SRGAP3, CLEC18B, C2, IL10, TNR, RUNX1, CXCR3, ICAM1, DES, OSMR, NOG, KIF15, EPHA10, CCDC85A, SPHKAP, HAPLN1, FBXO17, INSYN1, GRIK4, RASAL1, NID2, TSTD1, TBX18, ST6GAL2, GAL, CKMT1A, HCN2, RMI2, MATK, MT-CYB, UNC13C, UNC80, FZD2, GBP6, ETNPPL, SLC25A48, ITPRIPL1, FOXD2, GNG12, FAM110B, BCAT1, RFC3, LRRC9, FAM153A, ANKRD18B, VSTM2L, TMPRSS7, WEE1, PRR16, CXCL9, SSTR1, VIP, ADH1B, POU4F1, DLX2, GJB6, CD2, CDC45, CDC25A, MYORG, MMP8, ZC3HAV1L, GDF6, DAPL1, CMTM5, RPA4, CFAP144, ENPEP, SAA2, YPEL4, STYK1, CA9, MEST, ITPK1, PTPRN, MYO3A, KCNJ9, FXYD6, HMMR, PDZD4, CAV2, DDIAS, MT-ND6, KRT8, KDELR3, CCR7, GRM5, CELF5, SAMD12, SEC24D, TC2N, MMP7, LDAF1, CD1E, CCL3L3, JCHAIN, CIMAP1A, AURKB, NELL1, AKAP19, SIX2, PCDHGA7, SCN3A, SLC14A1, ACVR1C, LILRB5, LCAT, FBXW10, HOXA13, IGF2, YTHDF2, PRRT1, NPY, GATA2, EMP3, LTBP2, SLC10A4, KCNN4, NXPH4, SULF1, MALL, RDH10, BARX1, PDPN, HLA-A, TAFA2, WT1, SPRY4, LOXL1, PTPN7, AQP7, OTOS, SERPING1, NEURL1, CBX7, TMEM235, APOL1, P3H1, IL4I1, ADGRE1, ST8SIA4, GPNMB, CARD16, TNFRSF19, OLFML3, CHADL, TNFAIP6, CD248, CCK, TMEM130, VWC2L, DNAH7, MAST3, GABRB3, HTR3A, TACC3, FRRS1L, SRRM3, FMOD, ANKRD29, MCAM, CACNG8, CENPW, ENTHD1, PSORS1C1, GPR158, GPR61, IL2RB, SLC29A2, MCM10, PRR18, ARPC1B, E2F1, ADAMDEC1, CAMK2A, A3GALT2, SLC8A2, HOXA11, EFNB2, DLGAP5, SAMD9L, ZNF483, HSPA1L, RGS7, AREG, TNFRSF12A, PTX3, SH2D1A, EZH2, STC1, SUSD2, PNMA3, SYT8, RAB3A, PEA15, H1-3, MAP7, CFI, CSMD3, SNCB, NSUN7, SP8, MT-ND3, GBP5, SP6, RETN, VXN, ATF5, PRB2, AMZ1, RBFOX1, CXCL6, FXYD2, CNTFR, CPA4, ENPP1, CALHM6, HOXD11, TUB, EMX2, LILRA5, TMEM61, SEMA4A, GJC1, CILP2, SST, ENTREP1, PRG4, TCF19, PTGDS, SAA1, ARRB1, PCOLCE, SELL, PHACTR3, SMIM18, ABTB2, ANO3, TMEM158, CD14, ANGPTL4, CASP4, CACNG5, ARHGAP29, ADH4, WSCD2, IGFBP3, G6PC2, CXCL8, FCGBP, CACNG2, CHPF2, PI3, TRAM2, DRD1, EMILIN3, FAM107A, TAFA1, NEK2, MCUB, HK3, LUM, ACTL8, HTR2C, CDH3, COL18A1, KCNA5, MTURN, KIF11, CD1C, SHROOM3, MYH15, RYR2, PTGIR, CKMT1B, TFF3, FAM133A, NIBAN1, C1S, SLC1A2, POU2F3, PCSK6, HSPA5, SLC18A3, LCN2, NGB, PRRX2, NDC80, P2RX5, SLC1A6, PDE2A, NID1, DYNC1I1, GSDMD, CAMK4, ABRACL, PTGDR2, ASB5, CENPU, PMCH, COL6A3, ASPM, APOB, RBP4, IGLL5, FBLN1, TACSTD2, IBSP, BRCA2, ACTL10, ERCC6L, NRP1, TERB1, PANX2, RUNDC3A, CCR5, KIAA1210, PPP2R2C, TMOD2, LGSN, XCR1, MSN, IQGAP3, C20orf204, SLC30A7, FEZF2, LRRC66, ALDH5A1, IRAG1, SCN2B, DEPDC1, DKK1, KCNT1, INA, MYBL2, PHETA2, NMU, EHD2, SYBU, TJP2, HASPIN, HLA-DQA1, CHD5, P2RY6, KBTBD11, F2RL1, GJD2, HLA-DRB5, THBD, ELOVL3, CENPE, SYN3, GSC, KCNJ16, ETV7, LRP2BP, CECR2, GABRA1, HAND2, GPR17, GNAL, GDA, CDH18, ANKRD1, RPH3A, NRXN1, GPR75, KRT18, NEFM, VGLL2, ZNF385B, REEP6, HOXD3, ICAM5, LIN28B, MAL2, TMC3, HAS3, ATP8A2, OSR1, OCIAD2, C1QL3, CA4, ROR2, ESCO2, STEAP1, PCDHGA10, CAMK1G, CAMKK1, SCN8A, ZYX, TRAT1, OTP, EXOC3L2, NLRP9, GPR22, CLMP, OSR2, CASP5, RGMB, KRT17, NKX2-1, MREG, CDK1, RIMS1, HOXB2, SBSN, COL5A2, HOXB3, NXF3, SERINC2, SIX1, CASTOR1, MND1, RDM1, MN1, HOXB7, CCR2, BEST2, ALOX15, MAB21L3, HOXA4, ITPKC, NETO2, PLXDC1, LCN9, ACTA2, MCHR2, TRIM67, FRY, TBC1D10A, MRC2, DGCR6, PLCB1, PLEKHA4, PMEL, GDF15, ADAM9, KCNIP3, SMAGP, CLEC12A, CSDC2, RGS7BP, SPMIP5, CTXN2, BMAL2, PTGS1, EVA1A, SCNN1G, SHISA6, FXYD7, GRIA4, CD3G, TEAD4, CCDC18, SOX11, CAMK2B, TNK2, LGALS1, NMUR2, SEC61G, MT1H, MCM2, CDC6, BMP8B, CPA6, HS2ST1, GRK3, CISH, KIF23, MMP19, KCNK15, NUAK2, COL8A1, ACOT12, ADAMTS3, KIF19, EMP2, FGF7, SLC25A27, E2F2, TWIST2, GCGR, TREM1, NAMPT, ANXA3, MBP, FGF12, DUSP26, CNIH3, SCN7A, KCNJ11, CRTAC1, C3orf52, WNT10B, PAQR8, DLL3, PCDH7, OLFM4, WIF1, ZFR2, HIP1R, UNC13A, CTSL, ZBTB16, NTSR2, ITGBL1, MAPK8IP2, HOXB9, RTN1, BMP5, TMEM59L, HOXC10, SRPX2, FRMPD1, ABCB5, VAT1L, SNAP25, MNX1, SYT2, PEX5L, SLC24A3, S100A8, P2RX6, HECW1, CHST15, C2CD4A, PITX2, CEND1, MFAP5, IGF2BP3, GRIA2, FRMPD4, SOCS3, KCNH3, FBXO39, EFCAB8, CACNA2D3, EID3, COL4A2, EMILIN2, NCAPG, CHRDL2, RBM47, HSPG2, SYT9, KLHDC8A, IPCEF1, KIAA1549L, SH3GL3, PTER, RELB, HOXA5, RIPPLY1, KNL1, KDELR2, CKAP2L, DPT, B3GNT7, MAST1, TAFA3, BIRC5, CNN2, ANKRD24, CPNE6, HMGCLL1, DUSP9, H2BC11, NOS2, PTGER4, MMP12, TSPOAP1, CCDC144A, CCL2, SCD, LRRC15, ELF4, LCN12, CALN1, SYT5, FEZF1, C12orf56, EPHB6, NPTX1, BDKRB2, ASPHD1, DLX5, TMEM151B, MAPK15, GPX8, RHOB, NAP1L3, COL3A1, LHX9, TMEM278, HOXA6, EREG, FAM167A, HAMP, HOXA10, PRKCB, RAB6C, HOXC9, CPNE5, ARL4C, CCDC122, KCNK13, KRTAP5-1, STX1A, DPP4, SLITRK5, PRF1, DUSP6, MLPH, GADD45A, KCNJ4, INMT, PDGFD, WNT16, CATSPERZ, SOWAHA, DMRTA2, FBN2, RPL39L, ROR1, NGEF, SLC30A3, APC2, TRH, KCNS1, MAP1A, EYA1, CXorf65, FREM2, LEFTY2, HSPA1B, SNAP91, CD109, BATF, COMP, BTBD17, STMN2, GLP2R, SNCA, NKX3-2, LXN, LIX1, TPD52L1, MYB, CMYA5, FADS6, MPZL3, CHRNA9, SPARCL1, MOXD1, RIMS3, DPY19L1, GABRD, ANGPT2, PLA2G2C, SYT7, KISS1R, CRABP1, GBE1, CNPY1, CHRM1, SERPINI1, OLFML2A, CDKN2A, CHRNA5, EMP1, MAN1C1, PLK5, GGTA1, TOP2A, LIF, WDHD1, CAVIN1, KHDRBS2, RIDA, MYO1B, VSTM2A, PACSIN1, LUZP2, ISL2, OIP5, CD300LG, MST1, AURKA, LHFPL1, GRIN2A, RAB32, KLHL14, DLG2, VEPH1, TTK, ULBP1, CXCL11, COL6A1, IGFN1, SDR42E1, FLRT1, SERPINH1, DNAJC22, RBM11, FABP6, RAB38, RBMS1, CADM2, BRINP1, MT-ND5, UBE2QL1, PON3, KIF4A, RARRES1, SLC17A7, IL7, SLAMF7, NFKBIZ, CKS2, HPCAL4, SPAG4, SPON2, TAFA5, FZD5, CHSY3, ARSJ, VASN, CHRND, CYP19A1, UPP1, H2BC9, FLNA, KCNK3, CACNA1B, SLFN13, HLA-DRA, DMTN, SLC4A10, PCLAF, CYP17A1, PCNA, SLC25A24, DNM1, TWIST1, COCH, SPC24, SIDT1, NEK6, CDCA2, USP54, CNN3, GABRR3, MAP3K7CL, COL14A1, RAB6B, KIAA1671, GFRA3, RIPPLY3, AJAP1, MSL3B, KIF14, MYL4, KMO, C1RL, HPCA, HLA-DQB2, HOXD4, ATOH8, PLAC8, TPBG, TENT5B, TFPI, VIM, CNNM1, XIRP2, TMSB10, SLC27A3, CAGE1, IGFBP6, TRPV6, RNF128, MMP13, HLA-DQA2, SLC14A2, CHEK1, CXCL10, ASB11, CFHR1, PAIP2B, GLP1R, HK2, ADGRA1, DCAF4L2, CLIC6, IL1RN, RIMS2, TRPV5, FOXA1, GPR65, PHLDA2, TMEM200B, FST, CCNA2, CALU, IL1R2, ABCC8, GJB2, CTSK, PKD1L1, MEDAG, HTR5A, MYL3, POU4F2, HGD, KRT23, UNC45B, MPZL2, ALDH6A1, HOXB6, SNCG, TMEM151A, HFE, TSPAN2, TMEM63C, PTTG1, NPY2R, SLC25A18, PRR35, OSM, TYMS, ENTPD8, DNAH8, PTGES, SVIL, FAM20A, GRAMD1B, HLA-G, FRZB, PCDHGA3, MCOLN3, MATN4, CEP55, AMER2, ITGA1, DHH, SYNPR, CD276, ARFGEF3, TNFRSF11B, HTR1A, CHEK2, KYAT1, GPR83, BST2, BCL3, KCNJ6, TFPI2, PDIA4, SERTM2, CAMSAP3, IL15, COL13A1, FSTL1, FN1, FBXO41, AQP5, MXI1, EYA4, MET, LRRC17, TMT1B, IER5L, LRTM3, IL13RA2, SNAI1, STX1B, GPRC5A, PCP4L1, SERPINA1, OLFML2B, EXO1, BEST3, RHBDL3, FAP, WNT4, PLAT, MYO1G, TOX, SFTPB, SCIN, ACSS3, RASA4B, CRYM, UCN2, TBR1, SNAI2, PLEKHA6, MMP11, RBBP8, VANGL1, DOCK3, MAPK10, TMEM154, SV2B, ETV3L, SYP, RGS13, ERP27, KCNK12, DSN1, LCNL1, AKR1C1, MT-ATP6, KCNJ12, CBLN2, KIF2C, CARMIL2, TSPAN31, SLAMF1, H2AC13, MAOA, MARVELD3, PLAU, RASSF10, CNTNAP2, SERP2, STIL, UBE2S, SLC2A4, GALNT13, ANK3, IRX1, MSX2, ASIC2, AK5, HLA-DRB1, SMIM43, HS3ST3A1, H3C2, APLN, THRA, SKA3, FAM20C, CHRNA1, MT-ND1, CD207, USH1G, SLC52A3, IL7R, SCD5, SCN3B, SLC20A1, ZYG11A, LRP4, HOXD8, LHX5, AJUBA, RAB11FIP4, PPDPFL, CDK2, IL1B, SLC43A3, KCNAB2, PLA2G5, NTRK2, C6orf132, PXDNL, ARHGEF19, ADAM19, TULP1, AFAP1L1, COL11A1, MYOF, UBE2T, PLSCR1, GALNT9, COL9A3, DDX25, CDK5R2, PITPNM3, C1QL2, APCDD1L, KCNC2, IFITM3, IL1R1, PNMA5, BTNL9, RAB34, SLC16A12, GNLY, DGKB, FAM163B, KCNS2, MYH7, ARSI, CAVIN2, ESPL1, NDRG4, HILPDA, ASIC4, SRARP, LY96, ADAMTS15, INHBE, CNTNAP5, MPPED1, SOST, SEZ6L, ERVW-1, ANG, REPS2, LGI3, WNT10A, AFF2, FAM81A, FASLG, TNFSF18, KCNB1, PLOD2, ATP12A, ENDOU, LRRC61, DEGS2, DIRAS3, XCL2, CST1, HTRA3, CMTM4, CYP2E1, EEF1AKMT3, CRLF1, CCNB1, RRM2, RGR, GPIHBP1, ADGRB3, MMP1, EN2, PDZK1IP1, ZC3H12B, OLFML1, CLDN23, IGFBP5, NEUROD6, POC1A, RBP1, MICB, NSG2, NODAL, SEMA3A, CLCF1, SRCIN1, G0S2, FOSL1, HOXC6, PGA5, CPEB3, CHN1, ATCAY, PLBD1, DSG2, XKR7, PRRT2, ADCY2, CHRM4, BTN1A1, PABPC4L, CTNNA3, SYNGR1, SMAD9, CHRNA6, SHC3, KCNN3, LRRN4CL, GFRA1, DLGAP3, SNX32, ADGRG5, TIMP1, SLC6A1, TSPYL2, CDC7, FBLN7, GPX7, ACKR4, COL12A1, SLC18A1, MTMR7, NAP1L2, SCML4, CORO6, CLSPN, TPX2, HORMAD2, PCOLCE2, GAP43, FHL2, SH3GL2, STK40, IGFBP7, PPP4R4, FAM111B, SLC10A6, ADAMTS7, VIPR1, CAB39L, GBP1, ELN, OMG, PLP2, DBF4, VDR, FA2H, BTBD8, SLC22A13, TPPP, GOLGA8K, SPOCK1, CXCL1, MARCO, RAPGEF3, CENPK, NEUROD2, ARHGAP44, TNNI2, GAS2L3, SPRED3, OASL, HHATL, ITGA4, SACK1G, SOHLH1, ARHGEF35, NEFH, KIF6, PROS1, KCNC1, PYGL, PPP1R16B, ADCYAP1R1, NMNAT2, C2orf66, OR2B6, PSRC1, FBXO2, RAD51, ASF1B, PRLHR, PPP1R1A, RASGEF1C, KLK7, C1QTNF1, MYBPH, STXBP5L, MMP2, GLI1, CD80, RUMY2, IL2RA, RBFOX3, DCBLD2, TMEM45A, ANXA2, SLPI, LDHA, LTB, PDLIM1, IGFBP4, LRP1B, PI15, PDIA5, EMILIN1, CREG2, NR5A2, TNFAIP8, HES2, CMKLR2, KCNV1, SSTR3, FAIM2, CASP1, TCERG1L, WDR62, CYP1B1, LZTS1, CCL26, LAMB1, NTM, LRRTM4, KCNJ3, FAM180A, HRH1, KIAA0513, C14orf39, VIPR2, PLEKHS1, KCNJ10, GRIN1, SERTAD1, GALNT17, WWTR1, FAM110C, NFE2L3, STEAP3, ADAMTS14, GBP3, AMY2A, ULBP3, SHANK2, ALDH2, OSBPL11, SLC26A2, NMI, DIRAS2, HOXC5, SLC16A9, HOXB5, TROAP, F13A1, HDAC4, THRB, ADAM12, VMP1, POSTN, TK1, CA3, ZNF367, DEPDC1B, E2F7, MELK, H2BC12, PTPN22, ISG20, NGFR, CBS, VGLL3, KCNE4, HOXD13, PGF, CDC20, GTSE1, SCN9A, SOX8, NEIL3, ARHGEF5, SPRY1, RND2, IQSEC2, KLHL4, TGM4, DHRS2, TUBB4A, ZBTB20, CHRNB4, L1CAM, TNC, TUBB6, CENPF, KCNIP2, GINS2, CDCA3, ADM2, LIFR, IL11, ACSBG1, PLOD1, CSF3, SYT4, ZDHHC12, SGSM1, GRIA1, IDO1, STEAP1B, GCNT1, F2RL2, KCNAB1, SCRT1, RASGRF1, SCN2A, HLA-DMB, MCF2L2, SEC14L5, C5orf34, IL1RAP, CDK6, SIX6, MCF2, IQGAP1, PTGFRN, EFEMP2, SGO1, NSUN6, FBLIM1, CST6, SLC22A6, NCR3LG1, HSPB8, GEM, UNC79, TMEM106C, PCDHGB1, CHRNA7, LOXL2, NPR3, SLITRK1, GAS1, TSPAN7, FSTL5, S100A6, DLK1, SVOP, AFP, RANBP3L, SERPINA5, CPE, CUX2, BDKRB1, JPH3, SH2D5, ZNF732, COL1A1, PRSS8, ESR2, SGO2, FERMT1, GRIK2, MTSS2, INSYN2B, EBF2, CES1, ATP9A, MTFR2, LRIT2, L1TD1, EPS8L1, VCAM1, SHD, HGF, HP, PID1, TEAD2, CDCA8, NUDT7, TGFBI, TMEM100, GABRB1, SP9, SHANK1, EN1, CPLX2, C6orf141, GJA3, SLC17A6, IL31RA, BMP2, FBXL16, SLC26A7, HOXD10, WDR86, CDH20, PTGFR, SCG3, RGS9, AKR1C2, CCDC42, ADARB2, CD70, DACH2, RGS16, GOLGA8S, CNRIP1, HPSE2, CITED1, RNASE3, RIMBP2, AMER3, MRO, PARPBP, ZDHHC22, SERPINB8, KCNE3, OTUD7A, B3GNT5, LILRB3, FKBP9, HAS2, NALF1, GSX2, POGLUT3, SHC1, SYN2, EPHB2, MACC1, UNC5A, BACE2, DLGAP2, ELFN2, PLEK2, COL4A1, RAB3C, USH1C, TUNAR, IRX3, GABRG1, HLF, CLVS2, TMEM71, ATP1A2, HYCC1, TEAD3, BRINP2, GABBR1, CRY2, PAPPA2, GPC3, HS3ST3B1, HSD17B6, ITK, TMEM132D, ECEL1, NDRG2, CAMKV, CELF4, ANPEP, METTL1, ITGB1, SLC8A3, NTS, MT-ATP8, GABRB2, ABLIM2, PITX1, FOXE1, NCAPH, ARAP3, VAV3, BGN, STXBP6, CLEC5A, SHISAL1, KCTD4, CLIC1, CYP27B1, TLX1, KPNA2, MXRA8, CAPG, CD36, PPP1R1B, RHOJ, C8orf48, CABLES1, FUT9, BCR, CALHM5, CAVIN3, H2AC11, CABP4, LRRTM2, GPR84, BCL2L12, AMIGO2, CYFIP2, RAPGEF4, FBXO43, UBE2C, TNFSF15, CHRNB2, MSR1, S100A3, PKIB, XRCC2, HOGA1, RPRML, OSBPL10, RASEF, TESPA1, HLA-B, PRSS23, GPR26, SLC1A4, GRIN2C, NRGN, ACTL6B, SSTR2, LCTL, DNAJC12, KIFC1, PCSK2, SFRP4, OPHN1, TRPM8, LAMP3, WASF3, SCNN1B, NPTXR, GALNT5, ZWINT, TNFRSF18, MEGF11, SHISAL2B, HSPA12A, SACK1D, CHGB, DISP2, SLCO1A2, MAPT, DPEP1, KSR2, RTN4RL1, ERBB4, KRT7, C1R, GPR174, CARNS1, HS3ST4, TOGARAM2, SLIT1, PRKX, IL17D, GADD45G, GABRA3, CD19, KRT31, CASKIN1, MAP1LC3C, RTN4R, CXCL5, OLFM1, CTXN3, NR3C2, ABAT, TRIM61, DUSP5, TSHR, CLDN14, FAM13C, LINGO1, CD151, ZNF695, PON1, CATSPERB, PAQR6, DDIT4L, KLF17, MKI67, CHI3L2, GCM1, PRKCE, S100A12, GGH, CDH22, EMX1, NEBL, GZMK, GDAP1L1, PRMT6, FCN3, H2BC17, RERGL, BCL2A1, RASSF2, MYO5B, CEMIP2, NUSAP1, S100A10, TDRD1, EPHB1, GLT1D1, RAB42, ESPNL, AEBP1, CRYZ, RGS11, LRIG1, H4C9, DISP3, ESM1, PCDH18, ZWILCH, PPIC, PRICKLE3, OLFM3, MYT1L, CA11, DPYD, SNX20, KIF21B, PHYHIPL, PTPRT, EPHA2, BSN, RAB27A, SYNGR3, NEFL, ARPP21, TCAF2, AHCYL1, GAD2, AKAP12, RAP1GAP2, NHLH1, CACNA1I, AMBP, CDH9, C1orf115, SERPINB2, JPH4, CRIPTO, SEMA3F, COL1A2, CD69, LMO3, TRIM17, LRTM2, KLHL32, KCTD16, HEPHL1, PDCD1LG2, PGA3, HOXC13, ELAVL2, CHST2, FOXD3, CEACAM3, ALDH1A3, RIPPLY2, LRRC8A, COLEC10, CSMD1, CTSC, FOXL1, ATP1B4, PRELID2, LGALS3, ZNF80, RGCC, NABP1, SH2D4A, CIT, CD274, CCKBR, DNAH3, C14orf132, CCDC8, DTL, GDF10, SNORC, LYZ, NALCN, NDST4, DOC2B, PLVAP, SYT1, PDE8B, ATP2B3, DLX1, CAPN5, GPR157, ABCC3, CHAF1B, RNF148, ADRA1A, PLPPR3, KIAA1755, TMEM121, TOM1L1, RAD51AP1, SERPINE1, ADGRV1, TTPA, MAP7D2, PSD, SAMD9, DAO, ACP3, IGF2BP2, LRG1, ASPDH, DCN, RAD54L, HCN1, PLAUR, LASP1NB, RFPL2, FAM114A1, PDLIM4, KIF1A, MAD2L1, ARHGAP32, GALNT16, SLC34A2, LAMC2, PPBP, TAGLN2, TAGLN, NET1, KMT2A, STUM, PLEKHB1, LOXL4, HOXB13, TRHDE, SPMAP2L, CLDN1, NOX4, E2F8, HCAR2, KLHDC7A, C20orf203, CDK4, PRKCG, SLAMF9, TPM4, HJURP, TCIM, CDCA7L, C11orf87, GALR2, FZD6, RARRES2, EVC, GRIN3A, ASIC1, HELB, CCNB2, TRIP13, GPR27, LAMA2, WDR72, MYO16, BATF3, HIPK2, EGFL6, ARHGAP11A, SLITRK4, CDKN3, ATP1A3, IFITM10, NAPB, MEOX2, SLC15A2, GREB1L, PLS3, CD63, NTNG2, SFN, GATA4, TDO2, ANXA1, GATA5, C1orf210, TGFB2, BIRC3, SLC7A4, COL6A2, LAMC3, ABCB4, MOCOS, CLEC17A, SHCBP1, ASB3, TRPC6, SLC7A14, MOBP, PDYN, LRRK2, PDGFRL, GABRA4, TUBA1C, SOCS2, GINS4, CDH6, COXFA4L3, IGF2BP1, HEMGN, FAM131C, GPRC5B, AAK1
